Source: Rummagene, which extracts columns of genes from supplementary tables. Genes are given as human symbols even where the study used another organism, and not in the table's order.

Genes (94): AFAP1, ATF2, BLK, BRCA1, CALM1, CBL, CCL11, CD2, CD40, CDKN1A, CTLA4, ELK1, EP300, FANCC, FCER1A, FES, FOXP3, GRB2, GSK3B, HLA-DPB1, ICAM1, IFNG, IL10, IL12A, IL12RB1, IL12RB2, IL17A, IL17C, IL17D, IL17F, IL18, IL18R1, IL2, IL21, IL22, IL23R, IL2RA, IL2RB, IL5, IL6, IL6R, IRAK1, IRF1, IRF4, IRF5, IRF9, IRS1, IRS2, ITPR2, ITPR3, JAK1, JAK2, JAK3, MAPK1, MAPK14, MAPK3, MAPK9, MCM5, MTOR, MYC, PDLIM2, PDPK1, PIAS2, PLCG2, PRDM1, PRF1, PRKCQ, PRKRA, PTPN22, PTPRC, RASGRP1, REL, RORA, SELP, SHC1, SHC3, SHC4, SMAD3, SMAD7, SOCS1, SOCS3, SOCS5, SOS2, SPRED2, SRC, STAT1, STAT3, STAT6, TBX21, TGFB2, TGFBR2, TNFRSF14, TRAF6, TYK2
Column: pone.0100690.s007.xls-TableS7-Unnamed_0
Caption: LCLs that were used to characterize these regulatory profiles are shown in Table S6, **Table S7**  Trans associations in CD4+ T cells (P<1e-5) that were used to characterize the gene regulatory profiles. Abbreviations: Gene chr, Chromosomal location of the expressed gene; Gene coord, Coordinates of the expressed gene; Bp, Base pair; SNP chr, Chromosomal location of the SNP; SNP coord, Coordinates of the SNP; Beta, Slope coefficient; FDR, P-value False Discovery Rate.(XLS)  Click here for additional data file

Genes (99): ATF2, BLK, BRCA1, CALM1, CAMK2A, CBL, CD2, CD40, CDKN1A, CEBPB, CRKL, ELK1, EP300, FANCC, FCER1A, FES, FOXP3, HLA-DPB1, ICAM1, IL10, IL12A, IL12B, IL12RB1, IL12RB2, IL13, IL17B, IL17C, IL17D, IL17F, IL18, IL18R1, IL2, IL21, IL22, IL23R, IL2RA, IL2RB, IL4, IL4R, IL5, IL6, IL6R, IRAK1, IRF1, IRF4, IRF5, IRF9, IRS1, IRS2, ITPR2, ITPR3, JAK1, JAK2, JAK3, MAF, MAPK1, MAPK14, MAPK3, MAPK9, MCM5, MTOR, MYC, PDLIM2, PDPK1, PIAS2, PIP4P1, PLCG2, PRDM1, PRF1, PRKCQ, PTPN11, PTPN22, PTPRC, RASGRP1, REL, RORA, SELP, SHC1, SHC3, SHC4, SMAD3, SMAD7, SOCS1, SOCS3, SOCS5, SOS1, SOS2, SPRED2, SRC, STAT1, STAT3, STAT4, STAT6, TBX21, TGFB2, TNFAIP3, TNFRSF14, TRAF6, TYK2
Column: pone.0100690.s009.xls-TableS9-Unnamed_0
Caption: characterize these regulatory profiles are shown in Table S6, Table S7, Table S8 and **Table S9**  Trans associations in LCLs (P<1e-5) that were used to characterize the gene regulatory profiles. Abbreviations: Gene chr, Chromosomal location of the expressed gene; Gene coord, Coordinates of the expressed gene; Bp, Base pair; SNP chr, Chromosomal location of the SNP; SNP coord, Coordinates of the SNP; Beta, Slope coefficient; FDR, P-value False Discovery Rate.(XLS)  Click here for additional data file

Genes (105): AFAP1, ATF2, BLK, BRCA1, CALM1, CAMK2A, CBL, CCL11, CD2, CD40, CDKN1A, CEBPB, CRKL, CTLA4, EP300, FANCC, FCER1A, FES, GRB2, GSK3B, ICAM1, IFNG, IL10, IL12A, IL12B, IL12RB1, IL12RB2, IL13, IL17A, IL17B, IL17C, IL17D, IL17F, IL18, IL18R1, IL2, IL21, IL22, IL23R, IL2RA, IL2RB, IL4, IL4R, IL5, IL6, IL6R, IRF1, IRF4, IRF5, IRF9, IRS1, IRS2, ITPR2, ITPR3, JAK1, JAK2, JAK3, MAF, MAPK1, MAPK14, MAPK3, MAPK9, MCM5, MTOR, MYC, PDLIM2, PDPK1, PIAS2, PIP4P1, PLCG2, PRDM1, PRF1, PRKCQ, PRKRA, PTPN11, PTPN22, PTPRC, RAP1A, RASGRP1, REL, RORA, SELP, SHC1, SHC3, SHC4, SMAD3, SMAD7, SOCS1, SOCS3, SOCS5, SOS1, SOS2, SPRED2, SRC, STAT1, STAT3, STAT4, STAT6, TBX21, TGFB2, TGFBR2, TNFAIP3, TNFRSF14, TRAF6, TYK2
Column: pone.0100690.s006.xls-TableS6-Unnamed_0
Caption: cells and LCLs that were used to characterize these regulatory profiles are shown in **Table S6**  Cis -1Mb associations in CD4+ T cells (P<5e-2) that were used to characterize the gene regulatory profiles. Abbreviations: Gene chr, Chromosomal location of the expressed gene; Gene coord, Coordinates of the expressed gene; Bp, Base pair; SNP chr, Chromosomal location of the SNP; SNP coord, Coordinates of the SNP; Beta, Slope coefficient; FDR, P-value False Discovery Rate.(XLS)  Click here for additional data file

Genes (113): AFAP1, ATF2, BLK, BRCA1, CALM1, CAMK2A, CBL, CCL11, CD2, CD28, CD40, CDKN1A, CEBPB, CRKL, CTLA4, ELK1, EP300, FANCC, FCER1A, FES, FOXP3, GATA3, GRB2, GSK3B, HLA-B, HLA-DPB1, ICAM1, IFNG, IL10, IL12A, IL12B, IL12RB1, IL12RB2, IL13, IL17A, IL17B, IL17C, IL17D, IL17F, IL18, IL18R1, IL2, IL21, IL22, IL23R, IL2RA, IL2RB, IL4, IL4R, IL5, IL6, IL6R, IRAK1, IRF1, IRF4, IRF5, IRF9, IRS1, IRS2, ITPR2, ITPR3, JAK1, JAK2, JAK3, MAF, MAPK1, MAPK14, MAPK3, MAPK9, MCM5, MTOR, MYC, PDLIM2, PDPK1, PIAS2, PIP4P1, PLCG2, PRDM1, PRF1, PRKCQ, PRKRA, PTPN11, PTPN22, PTPRC, RAF1, RAP1A, RASGRP1, REL, RORA, SELP, SHC1, SHC3, SHC4, SMAD3, SMAD7, SOCS1, SOCS3, SOCS5, SOS1, SOS2, SPRED2, SRC, STAT1, STAT3, STAT4, STAT6, TBX21, TGFB2, TGFBR2, TNFAIP3, TNFRSF14, TRAF6, TYK2
Column: pone.0100690.s002.xls-TableS2-Unnamed_0
Caption: cells and LCL cells was performed using 145 transcripts, corresponding to 113 different genes (**Table S2**)  Total genes used in the comparative eQTL analysis between RA CD4+ T cells and LCLs. (XLS)  Click here for additional data file

Genes (7): BIRC5, CD4, CDC45, CDK1, PCLAF, TSPO, TYROBP
Column: pone.0100690.s005.xls-TableS5-Unnamed_0
Caption: a nominal P-value<1e-5 in modules M9 and M12 is shown in Tables S4 and **S5**  Trans associations in CD4+ T cells for M12 module genes (P<1e-5). Abbreviations: Gene chr, Chromosomal location of the expressed gene; Gene coord, Coordinates of the expressed gene; Bp, Base pair; SNP chr, Chromosomal location of the SNP; SNP coord, Coordinates of the SNP; Beta, Slope coefficient; FDR, P-value False Discovery Rate.(XLS)  Click here for additional data file

Genes (104): AFAP1, ATF2, BLK, BRCA1, CALM1, CAMK2A, CBL, CCL11, CD2, CD40, CDKN1A, CEBPB, CRKL, CTLA4, EP300, FANCC, FCER1A, FES, GRB2, GSK3B, ICAM1, IFNG, IL10, IL12A, IL12B, IL12RB1, IL12RB2, IL13, IL17A, IL17B, IL17C, IL17D, IL17F, IL18, IL18R1, IL2, IL21, IL22, IL23R, IL2RA, IL2RB, IL4, IL4R, IL5, IL6, IL6R, IRF1, IRF4, IRF5, IRF9, IRS1, IRS2, ITPR2, ITPR3, JAK1, JAK2, JAK3, MAF, MAPK1, MAPK14, MAPK3, MAPK9, MCM5, MTOR, MYC, PDLIM2, PDPK1, PIAS2, PIP4P1, PLCG2, PRDM1, PRF1, PRKCQ, PTPN11, PTPN22, PTPRC, RAP1A, RASGRP1, REL, RORA, SELP, SHC1, SHC3, SHC4, SMAD3, SMAD7, SOCS1, SOCS3, SOCS5, SOS1, SOS2, SPRED2, SRC, STAT1, STAT3, STAT4, STAT6, TBX21, TGFB2, TGFBR2, TNFAIP3, TNFRSF14, TRAF6, TYK2
Column: pone.0100690.s008.xls-TableS8-Unnamed_0
Caption: were used to characterize these regulatory profiles are shown in Table S6, Table S7, **Table S8**  Cis -1Mb associations in LCLs (P<5e-2) that were used to characterize the gene regulatory profiles. Abbreviations: Gene chr, Chromosomal location of the expressed gene; Gene coord, Coordinates of the expressed gene; Bp, Base pair; SNP chr, Chromosomal location of the SNP; SNP coord, Coordinates of the SNP; Beta, Slope coefficient; FDR, P-value False Discovery Rate.(XLS)  Click here for additional data file

Genes (157): ABCD4, ACTL6A, ACTRT2, ACVR1B, ADAM12, ADCY10, ADGRF4, ADTRP, AFF1, AKR1C2, ANKRD26, ANKS1A, ATP1B3, AURKAIP1, B3GAT1, BAZ1A, BPIFC, C1QL1, C8A, CCDC80, CEBPA, CFAP43, CFAP95, DAB2IP, DCLK1, DDX17, DDX24, DEPDC5, DHX16, DLGAP1, DNAJB1, DNAJC11, DNHD1, DPYSL2, DRG1, DYNC2I2, ELP4, EML6, EPS8L1, ETV7, FAIM, FAM117A, FAM194C, FAM217A, FBLN1, FGR, GAS7, GCM1, GEN1, GON7, GRK3, GUCA1C, H1-2, HAND1, HDDC2, HELQ, IL25, INO80D, INSIG1, INSM2, IQUB, IRAK2, IRF6, ITIH5, KAT2B, KAT6B, KCNK4, KIF5A, LALBA, LARP1, LHX3, LIG4, LIMK2, LRRC10B, LRRC28, LSP1, MAX, MISP, MPC1, MRPL38, MT4, MYH11, MYH8, MYO1G, NAGLU, NECAP2, NETO1, NICOL1, NSF, NSMAF, ODAPH, PCDHB3, PDGFRB, PIMREG, PLAU, PLEKHF1, PRAMEF7, PRMT3, PUM2, PYGL, RAB11FIP4, RAD51C, RARG, RASSF4, RFPL2, RGS3, RNF122, RNF17, ROBO3, RPL19, RPL7, RPS6KA5, RRP36, SCIMP, SETBP1, SHLD1, SLC35B3, SLC36A3, SNAP25, SNX24, SRSF10, SSTR5, ST8SIA1, STAG1, STK31, STPG2, SULF1, SYNE1, TAF5, TBX1, TFIP11, TJP3, TLE6, TMEM121B, TMEM256, TNFRSF19, TNFRSF4, TRAF6, TRIM10, TRIM25, TRIP11, TUBGCP3, UBASH3B, UBE2C, UBE2D2, UBE2V2, UGT3A1, VAV3, WAC, ZC2HC1B, ZDHHC16, ZNF10, ZNF350, ZNF532, ZNF577, ZNF613, ZNRF2
Column: pone.0100690.s003.xls-TableS3-Unnamed_0
Caption: list of cis-eQTLs from RA CD4+ T cells having a PFDR<0.5 is shown in **Table S3**  Cis -1Mb associations obtained in the genome-wide cis -eQTL analysis in RA CD4+ T cells (PFDR<0.5). Abbreviations: Gene chr, Chromosomal location of the expressed gene; Gene coord, Coordinates of the expressed gene; Bp, Base pair; SNP chr, Chromosomal location of the SNP; SNP coord, Coordinates of the SNP; FDR, P-value False Discovery Rate.(XLS)  Click here for additional data file

Paper: PMC4069080
